Source: Rummagene, which extracts columns of genes from supplementary tables. Genes are given as human symbols even where the study used another organism, and not in the table's order.

Genes (8): CBX2 CBX8 CBX3 CBX4 CBX7 CBX6 CBX1 CBX5
Column: JCLA-34-e23537.nxml--CBXs
Caption: target of CBX5/6 (Table 3). The results of miRNA target were shown in Table **4**  The miRNA target networks of CBX family in SKCM (LinkedOmics)CBX1CATGTAA, MIR‐496CBX2CCAGGGG, MIR‐331CBX3ATCATGA, MIR‐433CBX4GGGGCCC, MIR‐296CBX5GTATTAT, MIR‐369‐3PCBX6CAGTGTT, MIR‐141, MIR‐200ACBX7ATGCTGC, MIR‐103, MIR‐107CBX8

Paper: PMC7755763
